Paper: PMC9229173
Source: Rummagene, which extracts columns of genes from supplementary tables. Genes are given as human symbols even where the study used another organism, and not in the table's order.

Column: Table_1.xlsx-TableS2-Table-S2_Expression_of_Pyroptosis-Related_Signatures_in_TCGA-LAML_and_GTEx_databases; Table_1.xlsx-TableS3-Unnamed_4; Table_1.xlsx-TbaleS4-Table-S4_Results_of_univariate_K-M_survival_analysis_for_Pyroptosis-Related_Signatures_in_TCGA-LAML_patients
Caption: as survival outcomes and pathological stages. For detailed information on these datasets, refer to **Supplementary Table S1**  Click here for additional data file
Genes (31): IL18, CASP9, AIM2, CASP4, NLRP1, CASP8, PRKACA, ELANE, GPX4, GSDMD, CASP6, NLRC4, NOD1, TNF, PLCG1, GSDMC, CASP5, NLRP6, SCAF11, IL1B, CASP3, PYCARD, TIRAP, GSDMA, CASP1, NLRP3, NLRP7, GSDMB, NOD2, NLRP2, IL6

Column: Table_1.xlsx-TableS5-Table-S5_Correlation_analysis_of_Pyroptosis-Related_Signatures_in_TCGA-LAML_patients
Caption: as survival outcomes and pathological stages. For detailed information on these datasets, refer to **Supplementary Table S1**  Click here for additional data file
Genes (21): NLRP3, CASP4, CASP3, PRKACA, NLRP2, PYCARD, NLRP1, NOD2, GSDMB, AIM2, GPX4, CASP1, CASP8, GSDMA, GSDMD, IL6, CASP5, ELANE, CASP9, NLRC4, CASP6

Column: Table_1.xlsx-TableS5-Unnamed_1
Caption: as survival outcomes and pathological stages. For detailed information on these datasets, refer to **Supplementary Table S1**  Click here for additional data file
Genes (20): NOD1, IL1B, CASP4, GSDMA, PYCARD, CASP5, NLRP3, GPX4, NLRP2, SCAF11, GSDMB, NLRP1, TIRAP, PRKACA, CASP6, GSDMD, IL6, PLCG1, NOD2, NLRC4

Column: Table_1.xlsx-TableS10-Table-S10_Differentially_expressed_genes_between_ClusterA_and_B_in_the_AML_patients_ClusterB_vs_ClusterA
Caption: as survival outcomes and pathological stages. For detailed information on these datasets, refer to **Supplementary Table S1**  Click here for additional data file
Genes (351): HBZ, FGD5, GPR63, RBFOX1, PCSK2, NBPF4, SPIC, GABRD, FREM1, ALDH1A1, GABRA3, MYO7A, GXYLT2, UNCX, PKLR, LGALS14, HMX3, OLAH, CPEB1, CFAP161, PANX3, ERICH2, CSMD3, ERC2, FHL2, NMNAT2, CNN3, SEZ6L2, ZSCAN4, NLRP2, SEC14L3, PREX2, TLCD4, ART4, CHRNA3, PAQR9, C2CD4B, PRDM5, NUDT11, SCN7A, ADAMTS3, RIPK4, DPEP1, GALNT18, GYPE, OSBPL6, GIPC2, ZIM2, PCYT1B, CCL23, ELANE, SCUBE1, RHAG, PDCL2, OLFM4, HPSE2, PLAAT1, PRICKLE2, PCLO, SLITRK1, GJA3, ISX, CTNNA3, ELN, BMP10, POM121L2, REG4, KIF5A, GABRG2, CT45A3, TAL1, MYO18B, SPAG17, ESRRG, DLK1, ZNF560, GALNT5, LOC102723475, SHISA9, SCAND3, SLC8A3, SOSTDC1, TEX101, SHANK2, STEAP1, PKHD1, HBG2, TCEAL5, C1QC, FAM133A, AHSP, ADAMTS2, ELFN2, MOCS1, PLOD2, PACSIN1, SLC6A2, VSTM4, HMGA2, CYP4F3, HES3, PAQR5, CFAP46, NSG2, ALAS2, DEFA4, ZNF883, DIPK1C, CA1, FOXQ1, GLDN, PDPN, AQP2, DOCK3, TIMD4, B3GALT5, CHST1, NPFFR1, PYGO1, PRKAA2, PTPN5, TBC1D12, BMX, KLHDC8A, NYAP2, GJA4, MAGEE2, CYP39A1, PKDCC, PRR16, ROS1, IFNL4, GABRB2, RASSF10, SLC7A3, FUT1, SPOCK3, TDRD1, PDE1A, TIMP3, TAC3, BBOX1, SERINC2, UTS2, DLX3, RS1, YBX2, BPIFB1, ELAVL4, ZNF723, EGR4, ADCY8, FOXC1, COL6A5, CT45A5, CLCN4, UNC93A, TRH, NTNG1, PCDHA3, LRAT, SBK3, LRFN2, SYTL4, SYCP1, MIPOL1, NKAIN2, NKAIN1, CCDC3, IL1R2, SEC14L6, CA3, PIR, FBLN1, PSG9, GPC3, CD177, FGF6, PLCB4, DUOX2, ESPN, ELOVL7, OR7A5, SYT17, RIMBP2, TMEM63C, ST6GALNAC5, MECOM, DKK1, SLC6A19, CFI, GYPA, GLI2, CASP4, WSCD1, SLC10A2, TRPC1, FOXI2, TBX20, ARHGEF28, VIP, GABRA4, SCGB3A2, UGT3A2, TAS2R38, ANXA8, PPP1R27, IRF6, PLCG1, PGAP4, PRSS2, KCNK1, PLSCR4, HOXB1, TMEM98, OTOGL, H2AC25, GPR158, CES1, NMU, FOXF2, NOX3, SAGE1, C2, SRPX2, PI3, H1-6, TRIM29, MAGEL2, ESPNL, LYNX1, BHLHE22, C6orf141, TRPC5OS, CAVIN1, FAM178B, MYRFL, ADAMTS18, TLE6, KRT13, CASP1, IL13RA2, SLC25A27, FYB2, MYL4, BDKRB2, CACNG4, KBTBD12, C1QB, RYR2, SCN9A, IL1B, MYCT1, OVCH1, ANOS1, FIGN, FBLN2, ROR1, TBXT, RUNX1T1, SLITRK6, STAC, MAOA, CYYR1, NMUR1, CLXN, DSG2, KIR2DL1, IGSF1, NKX3-2, NAP1L3, TCEAL7, CT45A1, NECTIN4, LCNL1, PCDHB5, SNAP25, GPAT2, FAT1, MYOM3, KCNIP1, HRC, POF1B, RADX, PTPRD, SPZ1, NTS, GRID1, SERPINE2, RORB, PSCA, OR52N5, FREM2, BSND, KANK4, FEZ1, ZFPM2, KLRF2, TBL1Y, FST, SBK2, MYT1L, ANK1, CDH1, IFIT1B, NLRP3, RTL1, EBF4, DUSP21, FGF16, MME, MAB21L3, ZNF804B, PCDHGA3, SOX21, CREB3L3, VWA2, IL7, GAL, LHX6, GAD1, SHISA7, PCOLCE2, RNF182, CDH6, TGM3, OR6K3, ARHGAP42, ANO3, RTP3, DEFA3, NALF2, FLT4, NR4A3, PRMT8, PROS1, MNX1, ODF4, OR2C3, PLPP4, LRRC38, RASL12, THSD7A, GPR20, NFATC4, CRISP3, PGA3, HOXC4, TMEM74, TMSB15A, NGB

Column: Table_1.xlsx-TableS12-Table-S12_Results_of_univariate_and_multivariate_Cox_regression_analysis_for_7_hub_Pyroptosis-Related_genes_in_AML_patients
Caption: as survival outcomes and pathological stages. For detailed information on these datasets, refer to **Supplementary Table S1**  Click here for additional data file
Genes (7): PLCG1, NLRP2, CASP1, ELANE, IL1B, CASP4, NLRP3
